Paper: PMC8667870
Gene lists read by software from the paper's tables and supplementary files (Rummagene). Names were converted to human gene symbols, whatever the organism studied; row order is not kept.

Column: fphar-12-729909.nxml--Name
Caption: analysis. The detailed attribute values and screening process of these targets are presented in **Table 3**  Detailed attribute values of core targetsTP53EGFRESR1YWHAZFN1UBCNTRK1CUL3CUL1CDK2COPS5HSP90AB1ITGA4HSP90AA1VCPNPM1MCM2
Genes (17): CDK2, COPS5, CUL1, CUL3, EGFR, ESR1, FN1, HSP90AA1, HSP90AB1, ITGA4, MCM2, NPM1, NTRK1, TP53, UBC, VCP, YWHAZ
